Paper: PMC3137397
Gene lists read by software from the paper's tables and supplementary files (Rummagene). Names were converted to human gene symbols, whatever the organism studied; row order is not kept.

Column: bjc2011143a.nxml--Unnamed_9
Caption: As shown in **Table 1**  Summary of primer sequences used in methylation study of GSTP1ATCCACAGACCCCGACTA
Genes (7): ITGA2B, ATM, TGM2, DOCK11, GCG, TBX1, MPG

Column: bjc2011143a.nxml--Unnamed_16
Caption: As shown in **Table 1**  Summary of primer sequences used in methylation study of GSTP1ATCCACAGACCCCGACTA
Genes (5): SFXN1, PCYT1A, TSHZ1, TBX1, ATM
